Source: Rummagene, which extracts columns of genes from supplementary tables. Genes are given as human symbols even where the study used another organism, and not in the table's order.

Genes (14): CTDSP1, EML2, COPZ2, CLCN5, NSRP1, ABLIM2, ACADVL, AOPEP, EGFL7, HOXC4, NFYC, FOCAD, PANK1, DDIT3
Column: zdb2555.nxml--Host_genes
Caption: by insulin in skeletal muscle of healthy subjects (none were upregulated) (Fig. 1 and **Table 1**)  miRNAs, expressed in human muscle cells, regulated in vivo by insulin in human skeletal muscle, during a 3-h hyperinsulinemic-euglycemic clampABLIM2ACADVLC9orf3 (24-1) and intergenic (24-2)C9orf3C6orf155NFYC (30c-1) and C6orf155 (30c-2)CCDC55CLCN5COPZ2CTDSP1CTDSPL (26a-1) and CTDSP2 (26a-2)DDIT3EGFL7EML2novel transcriptsHOXC4KIAA1797MIB1 (1-2) and C20orf166 (1-1)MIB1 (133a-1) and C20orf166 (133a-2)NFYCPANK1Intergenic

Paper: PMC2768160
